Paper: PMC12630483
Source: Rummagene, which extracts columns of genes from supplementary tables. Genes are given as human symbols even where the study used another organism, and not in the table's order.

Column: 432_2025_Article_6374.nxml-Table_1-ALDH
Genes (10): ALDH1A2, ALDH16A1, ALDH1A1, ALDH3B1, ALDH2, ALDH9A1, ALDH7A1, ALDH3B2, ALDH3A1, ALDH8A1
